Gene lists read by software from the paper's tables and supplementary files (Rummagene). Names were converted to human gene symbols, whatever the organism studied; row order is not kept.

Genes (10): SCD ESR2 ABCB11 GPER1 FASN ELOVL6 ESR1 ELOVL7 CYP7A1 NR1H4
Column: 40104_2024_Article_1057.nxml-Table_2-Genes

Paper: PMC11245868
